Source: Rummagene, which extracts columns of genes from supplementary tables. Genes are given as human symbols even where the study used another organism, and not in the table's order.

Genes (79): AARS1, AIFM1, ALDH1L2, ASNS, ATF4, BBC3, BCAT1, CALR, CARS1, CCDC47, CREB3L2, CTH, DCTN1, DDIT3, DDRGK1, DDX11, DNAJB11, DNAJB9, DNAJC3, EDEM1, EIF2AK3, ERLEC1, GFPT1, GOSR2, GPT2, HDGF, HERPUD1, HSP90B1, HSPA5, HYOU1, JUN, LMNA, NARS1, OS9, P4HB, PDIA3, PDIA4, PDIA5, PDIA6, PHGDH, PPP1R15A, PREB, PSAT1, PSMC3, PSMC5, PYCR1, SDF2L1, SEC61B, SEC61G, SEC62, SEC63, SEL1L, SELENOK, SEPHS2, SHC1, SLC1A3, SLC1A4, SLC1A5, SLC38A2, SLC3A2, SLC7A1, SLC7A11, SLC7A5, SSR1, STT3B, STUB1, TARS1, TLN1, TMX4, TRIB3, TSPYL2, UBE2J2, UBXN4, USP19, VCP, WFS1, WIPI1, XBP1, YARS1
Column: NIHMS939330-supplement-Supplemental_Table_4.xlsx-mTOR_repressed_AA_mRNAs_txt-mTOR-repressed_mRNAs_with_functions_in_AA_metabolism_and_transport_MSIGDB_M11769_M19056_M456
Caption: mRNAs with AA-related functions (AA-related: AA metabolism, transport, and tRNA aminoacylation from Figure 1B; **Table S4**)

Paper: PMC5811220
